Gene lists read by software from the paper's tables and supplementary files (Rummagene). Names were converted to human gene symbols, whatever the organism studied; row order is not kept.

Genes (2291): IGF1, GNLY, HLA-DRB3, SEMA4F, HPGDS, GALP, IFNGR1, APOM, TAFA1, GDF2, TNFSF10, GUCY1A2, PLA2G2F, ACOX3, CA3, GIP, AACS, PLA2G2A, KIR2DL3, RARA, PAICS, EDNRA, DTYMK, INSL6, PTK2, FECH, NUDT12, PDGFD, TYMS, PGM3, CCR6, NCK1, GSTT2, BRD8, OCRL, GALK1, NDP, RENBP, P4HA3, PLCB1, ATIC, ACVR1C, MAT1A, IRF3, KMO, GUCY2F, NPPC, LCN15, SECTM1, TNFRSF1B, ACACB, IL12RB2, GAMT, SLC40A1, NCR2, IFNB1, GRK2, PCYT1B, LPCAT4, BCL3, ANGPTL7, IFNA17, GLDC, DCK, PTGER2, LTBP4, IL13RA1, TGFBR2, PRIM1, DEFB124, GSTZ1, SMPD2, GNPAT, PI3, NEU1, PNOC, LCN6, VGF, ACP3, DGAT2, MAPK14, CA8, CCR5, NOX5, APOBEC3C, TLR7, ADIPOQ, CXCR4, NR1I2, RAF1, DGKA, CD70, ITPKB, CSK, CD14, HLA-DMB, DEFB132, PSMD14, PISD, SOCS1, SUCLG1, CYP2A6, CSF2, PDE2A, POLR2E, BPIFB2, DGKH, LACRT, EED, IL36G, CYP4A22, HAAO, HLA-G, IL2, ARG2, ADIPOR2, NFYC, NR1D2, FLT4, PIK3CB, UPP2, S100A6, AHCY, NT5C1B, PSMC2, NR1H4, CHKB, VIP, CRABP2, MAT2B, ITK, CD40, CXCL8, LTB4R2, DEFB108B, PIP4K2B, WNT5A, SPTLC2, PRPS2, SGPP1, AKT2, OGDHL, PLSCR1, MTR, IL26, SEMG2, GNRH2, ADPRM, PPP3R1, RETN, NGF, HLA-DRA, PLXNA4, ADH5, DEFB115, IAPP, TXNRD1, APLN, UGT1A4, S100A14, SAA1, LDHC, GNAI1, DEFA4, IL7R, UGT2A3, LHCGR, PNMT, NR3C2, SI, CD38, DEFB121, NFKBIZ, OPRD1, DPYD, ORM2, HADHA, C5, CCL28, CCL3, NR4A3, GPR33, IL18, REG1A, TNFRSF10B, ANGPTL2, STING1, SHC3, ADCYAP1R1, ENPP6, UGP2, CYB5R1, SFTPA1, NME2, PCK2, COX15, CTLA4, FGF2, MBOAT1, IL36RN, EDN2, ACSM4, IL6, SEMA4A, WARS2, HTR3E, MTNR1A, IL1R1, GCG, PML, VAV1, CCL24, HPRT1, HAGH, CD1E, DEFB107A, FGF21, CXCL11, ANGPT1, CHP2, ADIPOR1, ADK, TAPBPL, CYP26A1, PROC, CBR1, EDNRB, IL13, NR5A2, GLUD2, ADA, POLR1C, IL5RA, SHMT1, ICAM1, GUCY2C, DEFB125, DEFB130A, CALR, NCK2, DHRS4L2, FGF14, UROD, HDGFL3, LIPG, IDO2, RFXANK, KIR2DL1, PROCR, DNMT3B, NFATC2, PCK1, BLVRA, SEMA3E, CGB7, FGF19, PYGM, AMY1C, INSL3, FAM3D, CSH2, SLURP1, TLR1, DEFB106A, CXCR2, LCN1, FMO4, DGKI, PFKL, KIR2DL2, AHNAK, GALT, AMY2A, HLA-E, SEMA3B, CKMT1B, ACADM, AMELX, DMGDH, MBOAT2, PGS1, CRIPTO, ME1, KIR2DS3, POLR3D, AKR1C1, UGT2B7, ACER1, PSME1, MAPK1, PHOSPHO1, CXCL16, CTF1, CYP26C1, CALCB, PFAS, UGT1A3, BUD23, OPLAH, CD72, MPI, METTL6, HMGCL, DEFB106B, ALDH2, PTH1R, UXS1, PDE4A, ACP4, IMPA1, DEFB131A, ZAP70, REG3G, NAMPT, IL17RE, CTPS2, PPAT, S100A13, INSL4, P4HA2, CORT, POLR3K, BLVRB, PTPN6, RDH10, FCSK, HSP90AB1, ACER2, CD28, OXCT2, ICOS, GALR2, DEFB136, IL17C, GNRHR, CRIPTO3, CD1D, CYP4F2, CSF1R, PYCR1, POLR2D, ELANE, CDK4, TNFRSF17, CMPK1, PDE4B, CBR3, HMOX1, CXCR1, FGFRL1, SGPP2, VEGFA, ECPAS, TNFAIP3, PGLYRP2, CHKA, ADCY3, GSTM4, PDYN, CAMP, ACKR3, TNFSF15, PTDSS1, MSTN, ECI2, SPAG11A, TNFRSF10A, CYP2S1, IFNA13, DNMT3A, IFNA10, ADCY5, LCN8, CXCL6, SMPD4, DEFB104A, ACTA1, GNMT, AKR1C2, PGLYRP4, IL5, AK5, CETP, GPAT4, GPT, MGST2, EARS2, NR1I3, PLXNB3, UTS2, TNFSF9, FGF7, POMC, LCAT, UPB1, MTMR7, SPP1, OGFR, KIR2DL5A, TXNRD2, PDGFA, DEGS2, UGT1A9, EIF2AK2, MLNR, PFKP, TNFRSF11A, HSPA2, TRH, SERPINA3, FGF16, SULT1E1, ACOT12, KLRC2, ADO, DGKB, RNASE7, LCMT2, RLN1, HTN3, UGT2B15, PDGFRL, GSTP1, PGC, PRPS1, CMTM2, GDF10, DGKG, CYP2A13, IL17RC, PLA2G7, PSMC4, HNF4A, CRHR1, HLA-DQB1, CKLF, NME5, CYSLTR2, PIK3CG, ADSS2, CCR9, TK1, PLA2G2C, GAST, SULT2B1, IL23R, CALCR, LEP, CRLF1, UGT1A8, IL9R, CNTF, MAP3K14, TYROBP, ADCY10, AGPAT3, MICB, LCNL1, GAA, BTC, TNFSF4, COX10, INSR, FCGR3B, PDGFRA, PTN, XCR1, CCL4L1, TDO2, KRAS, MAP2K2, RRM1, PGR, CLEC4M, ARRB1, CGB1, PPP3CA, SPHK1, GLS2, BPI, LTBP2, SUOX, NUDT6, RORB, ACSM2A, CD86, SDC2, FGF11, DHRS3, CS, VTN, NMB, IL27RA, GSTM5, ANGPTL3, PIPOX, PAEP, INPP5A, NGFR, NPY, PGRMC2, FIGNL2, POLR3B, PPARG, IL19, BCO1, ADH6, HSPA6, CGB5, PCSK2, ETNK2, BMPR1A, CD1C, HEXB, PIK3R1, HNF4G, INPP5J, GK, IFNW1, PTGS1, PRF1, PTX3, CES1, S100B, NRG3, PHGDH, ANGPTL6, LYPLA1, FASLG, CES5A, IFNL3, RPE65, GLUL, DEFB114, GALK2, UCN, GBA1, SEMA3G, PLXNB1, S100A10, PLA2G12A, ENPP2, GSTO1, STAT3, GSTA2, AGT, PGP, NOX3, LCP2, LCT, RAET1L, IFNGR2, TIE1, CSF3R, ALDH1A3, LTF, ADM2, FABP2, RHOA, HAL, ULBP3, CHST13, GSK3B, MCEE, SCGB3A1, PIK3C2B, GFPT2, LBP, LRAT, DEFB104B, PTGDS, STC2, DEFB116, IFNE, NNMT, OPRK1, MINPP1, GPX4, CYBB, ASNS, PLA2G5, GDF15, LDHB, GSTA4, DEFB123, CXCL9, HLA-DRB1, ARG1, IL2RB, TPT1, IL22RA1, BMPR2, PRDX1, GOT1, S1PR1, CYP3A43, LHB, PDHB, DEFB4B, FGF20, TXK, LTA4H, JAG2, GMFG, ACOX1, CKB, CX3CR1, TNFRSF9, ACAT2, CA6, MAOA, PSMB8, IFNLR1, THBS1, MUC4, NRP1, TFRC, SEMA4B, RXFP2, SEPTIN7, ANGPT4, SLC29A3, BIRC5, DHDH, NCR1, SFTPA2, CCK, CCL27, NMBR, NENF, BACH2, SUCLA2, TSHB, NAGK, IGF1R, PLCB3, RORC, PRKCB, HFE, PDE3A, PLA2G4A, PLCE1, RXRA, AGER, AMPD2, MDK, FBP1, CD3G, UGT2B28, MAOB, CA13, AGPAT1, TNFSF14, PDE8A, CYP2E1, VIPR2, ASPA, TPO, PGM2L1, APOBEC3G, POLE, GLP2R, PHPT1, CD209, UPP1, DMBT1, ANGPTL4, GKN1, ESRRA, LAP3, AVPR1B, CLDN4, B4GALT2, MTHFD2, AMD1, ALDOB, ACADL, CNDP1, MLYCD, CCR1, IPPK, TRIM27, GNPDA1, ADH1A, IL25, SARDH, CMAS, IL18RAP, TBXAS1, FGFR4, PSMD4, F2R, GUCA2A, MIA, CBLB, FSHB, FGF9, ACAT1, AK2, FABP6, CXCL12, FLT3LG, OSM, NTS, HK1, PLA2G6, SLC22A17, PAK1, CD247, CCL4L2, CYP2J2, CYP2C9, MBL2, TCF7L2, IL7, NOD1, PPP3CB, C5AR1, CCL4, RELB, PSMC6, JUND, DEFB126, PDHA2, TGFB3, ECI1, CD4, ALB, SCTR, TNFRSF10C, HADHB, GSTM2, IRF9, SRM, ECHS1, PIK3C2A, FGFR3, RETNLB, ACSM3, DEFB113, ACSM5, PSMD5, IL3RA, S100A5, GLO1, GHRHR, SEMA3D, ERAP2, GCK, PPIA, RABEP1, IDO1, HSPA1B, TAT, APOBEC3A, ELAVL1, ALOX15, NME4, BMP2, SRR, LPA, CD79A, F2RL1, APLNR, CA4, MYDGF, SEMA6C, LIF, ADCY9, PLAAT4, KDSR, VEGFB, FABP4, CACYBP, P4HA1, DEFB130B, PTH, IFNAR2, MTAP, RETSAT, CERK, ACVRL1, CTSL, SHC4, GNE, GANC, PTGDR2, PRL, PDK1, PNPT1, FGF18, S100G, TPH1, RDH12, CCL25, RAC1, CES2, ADA2, CCL3L3, WARS1, TNFRSF8, MPL, CRIM1, ELN, GYS1, ADRM1, ESRRG, GDNF, ITPKA, BMPR1B, PRODH2, IL2RG, ADH4, ALOX12, ENTPD6, CHIA, POLR2G, GUCY1B1, ANGPTL1, SUCLG2, PLXNC1, SMS, BECN1, CTSS, CDNF, AVPR1A, PLCD3, RABEP2, SEMA4C, AOC2, FGF4, HLA-DMA, HTR3C, CD8B, PNP, FGA, IKBKG, EPHX2, NR2E3, PRKCG, KDR, CSF2RB, PTGER4, PLTP, MET, SULT1A3, GCLM, CYP3A5, OTC, INHBE, PIK3R3, NT5C, TAFA4, UMPS, IL17B, BLNK, MGLL, IL6R, PDE1B, TG, PTGES, KLRK1, CTSB, MC4R, S100A12, OAT, APOBEC3H, PLA2G2D, EPHX1, GLYCTK, HSPA5, DAXX, DNMT1, PSPN, ALDH3B2, HLA-DPA1, HDGF, IMPA2, HNMT, PLA2G2E, TLR8, RBP7, LRP1, GRAP2, ENTPD5, ACHE, TLR3, APRT, NR2C1, GFPT1, IFNA8, PI4KA, TLR4, PIK3R5, DEFB131B, TNFRSF25, AMT, BMP1, NUDT5, SYNJ1, CCL18, S100A3, AMPD3, PTPN11, DES, PLA2G3, G6PD, CSF2RA, PDF, LIPC, PYCR2, PDE6C, TAFA3, CYP2C18, EPO, CSAD, TNFRSF19, PTH2, ARTN, NODAL, PRLR, HLA-DQA2, CHPT1, PTDSS2, LIPF, POLR1A, TAC1, PSPH, ADH1B, GSTT1, CDS1, IFNA2, PPARA, CYP2U1, CRP, ALDH3A2, PAH, CX3CL1, STAB2, UCN2, LGR6, BMP5, BMP6, STAT1, CHST11, IFITM1, DHRS4, TAP2, GMPPB, SLIT2, CCR7, ACSS3, PRKCA, ACY3, IL4, IL13RA2, IFNL2, A2M, VAV2, LTB4R, ACTG1, MCHR2, CSF1, CBLC, PLA2G4B, CSRP1, GPD1L, CD3E, CMTM7, SHC2, COMT, CYP4A11, DUOX2, MGAM, NFYA, PYCR3, CXCL17, GGT7, LYN, NPPA, INHBC, HTR3B, LCLAT1, INHA, LGMN, OSTN, IFNA16, GCAT, AHCYL1, IDH2, CCRL2, BMP7, PRLHR, POLE2, CXCL13, ALDH9A1, RRM2, MICA, IL4I1, IFNA21, PAK4, KIR2DS5, HSPA1L, CMTM6, JMJD7-PLA2G4B, C3AR1, ISYNA1, PPP4C, DLD, IL16, POLR2I, KLKB1, PRIM2, BHMT, LMBR1, AKR1C4, ANPEP, CCL5, TLR2, CA5B, CXCL5, PDE6D, ERAP1, GDF3, TNFRSF11B, GDF7, RAET1E, SCG2, CSH1, AKR1C3, FHIT, CXCL10, PTGDR, PAK2, AP3B1, MARCO, INPP1, GDF6, PSMD13, BMP8B, UAP1, IRF1, GCDH, IFNA7, ROBO2, TNFRSF21, CCL22, IGK, ALDH5A1, AOC3, NFATC4, OBP2A, IKBKE, NR1H3, HRG, NT5M, PAPSS1, PRDX2, IFI30, CCL7, RORA, IL36A, VCAM1, CCL3L1, CLEC11A, AKT3, RSAD2, ACSL5, NR2F2, ENTPD2, DPYS, GHR, RBP2, PDCD1, IL12RB1, GPD2, POLA1, CXCR6, TNFRSF13B, CD244, FPR1, AGPAT4, GBA3, PDHA1, HTR3D, TNFRSF1A, CYP26B1, FGF23, UCK2, GLP1R, IL21, NMRK1, PFKM, GPX6, LTBR, ACKR1, JAK1, PC, FGF17, CD48, SCT, OGDH, GPX7, POLR2J, ABAT, RAC3, CPS1, LMBR1L, NOS2, POLD1, ISG20, AGRP, GPAT2, BPIFB6, IL17RB, ZC3HAV1L, SH2D1A, ALDH3A1, PIK3CD, NNT, ALDH3B1, PSMD3, GMDS, SPAG11B, RXFP1, AKR1B10, PI15, DEFB129, TRDMT1, NT5E, UGT1A7, PTGS2, HAO2, POLR2F, LILRB3, TGFBR1, ENG, HEXA, HLA-A, UCK1, PDE8B, IL34, NR2F1, CCL2, DGKZ, HEMK1, UGT2B4, PDIA2, LPCAT1, CPT2, PLA2G10, PNLIPRP2, NANS, TNF, APOD, POLR2C, AMDHD2, FCGR3A, GSR, FTMT, ENTPD1, NR5A1, AVP, CRABP1, HLA-DPB1, UROC1, HTR1A, TNFSF13B, DGKE, NPR1, GPAM, GFAP, HMBS, BDH2, FPR2, AQP9, IL18R1, ADH1C, POLR3G, BPNT1, IL6ST, GAL3ST1, MGST1, GSTO2, RFXAP, KITLG, CCN2, UPRT, MMP12, TNFRSF4, TPI1, ALDH1A2, NR4A1, CRHR2, TNFRSF18, UGT2B17, PDGFB, NR1D1, IL10RB, ACSL6, PLPP2, VIPR1, NR6A1, SEMG1, DEFB112, IL1A, TXLNA, PDE10A, TREH, DEFB103B, FGF1, TKFC, PAFAH1B2, DEFA6, FGFR1, IMPDH1, HMOX2, ASAH2, TSHR, DCTD, PPY, IGH, TMPRSS6, ACAA2, IDH1, NANP, RLN3, XCL1, TEK, CA9, GOT2, TSLP, THRA, UBR1, BST2, EHHADH, POLR2J3, SEM1, MASP1, PKM, ROBO1, CCR4, CMTM4, CCL16, IL1B, RASGRP1, GPHB5, GNPDA2, SLC11A1, PTEN, CA12, NFAT5, NLRX1, CAD, BDH1, AGXT, FGR, ACP1, GBP2, LPCAT3, ADCY8, FCGRT, CREB1, CCL11, NCR3, AGXT2, INPP5D, CYP2F1, SYK, ALDH4A1, SOS2, RDH16, DCT, PGD, PTGIS, MPO, CTSG, PTGER1, IL31RA, CTPS1, HJV, CBL, PLCD1, HMGCS2, NME1-NME2, FGFR2, CHST12, NIT2, SLIT1, AMDHD1, IL22, PFKFB2, CYP1A1, CCR3, SHMT2, SORT1, APIP, ASL, POLR2H, AGTR2, RAC2, CD81, PLCZ1, PDE5A, DEFB127, DLL4, THPO, GATM, ASAH1, CMPK2, INPPL1, CCN1, IL33R, S100A7, LTB, PRDX6, IFNAR1, NR3C1, PSMD6, CRLF3, IFNG, CYP1B1, GLA, TYRP1, HCK, PPARD, PDE7A, AMY1B, HTR3A, SEMA7A, ZYX, FTH1, LEFTY1, WFIKKN1, PMM1, NAGS, PAK6, PF4V1, ULBP1, DEFB4A, PIK3R2, FMO2, NFKB1, GHSR, FCN2, NFYB, DEFB135, OPRL1, HTN1, NR2E1, CA2, NR0B2, TFR2, LDHD, GREM1, ODC1, LDHAL6B, PRUNE1, PF4, GUCY1A1, ADCY4, CD1A, FYN, PLCD4, CYP1A2, CMTM5, PCCA, HLA-DOA, KIR2DS1, IL17RA, MR1, DEFA1, OXCT1, HSP90AA1, SKIC2, ACSL4, LTBP1, ARAF, DEFB128, LANCL1, ALDH1B1, GH1, PLXNA1, FABP3, SEMA4D, CNTFR, STC1, BAAT, FABP7, LDHA, NEU4, IFNA6, NRTN, ESRRB, IL4R, DDC, CXCL14, GPAT3, DEFB103A, GGCT, BPIFA3, IL3, MMUT, AIMP1, AZGP1, TNFSF11, PENK, RDH5, HYI, DEFA3, IL10RA, METTL2B, DGKQ, UBXN1, DGKD, LOC102724971, GSTA1, IL11, LCN10, MBOAT7, TK2, PYGL, CMKLR1, CYSLTR1, PDE7B, PGLYRP1, CA7, GMPR2, CPT1A, MCHR1, IL15, PSMD7, CCL14, PDIA3, RFK, DEFB134, AEN, CYP3A7, GFUS, PTHLH, PLD2, KIR3DL3, DKK1, TNFRSF6B, ESR2, IREB2, FLT1, SSTR2, ADSL, IL20RA, KL, MC2R, CD19, RBP4, FGF22, ACER3, MTMR2, PMP2, MAP2K1, NFATC1, IGF2, FMO1, ITPA, POLD3, ADSS1, IL17D, ADCY6, INPP5K, TYR, CXCL2, BRAF, CELA1, CGA, SMPD1, RASGRP3, SBDS, S100Z, EPGN, NR2F6, WFDC2, TNFRSF14, HAO1, IL22RA2, ACVR1B, RBP1, PAFAH1B3, NME1, GUSB, ANGPTL5, GPX1, HLA-F, GMPS, NEU2, TGFA, SDC4, ETNK1, OSGIN1, AZU1, ACO1, NFKBIE, SULT1A4, IL10, LTBP3, MTHFD2L, MALT1, CMTM1, AOC1, BPIFB1, PLXNA2, SEMA5A, PMM2, GRB2, VEGFC, ECD, R3HDML, CXCR5, CLCF1, CALCA, IL33, GALR3, IL1R2, PLAU, CYP2C19, ISG20L2, OBP2B, ITGAL, RRM2B, KHK, ULBP2, FTCD, HLA-DOB, AVPR2, SEMA4G, MLN, AMPD1, PFKFB1, CHP1, FMO5, UGT1A10, BDNF, LTA, CCL19, HLA-DRB5, LTC4S, CCL1, IRF5, BMP3, FPGT, GSTA5, PSMC5, CDO1, CXCR3, SEMA3C, PPP3CC, SORD, INHBA, PTH2R, EDN1, XDH, ACP2, HAMP, ADI1, LOC102723407, NR1H2, ALDH6A1, ACSS2, INMT, DBH, PLXND1, FABP9, HK3, NOS1, IFNA5, TNFSF13, PCSK1, SEMA6D, L2HGDH, FGF3, POLR1H, NMNAT2, FURIN, HGF, HSPA1A, IL37, TUBB3, BCL10, ISG15, ACSL1, DGUOK, PLXNA3, BMP10, ADCY2, NADK, PTK2B, IL9, POLR3H, CRLS1, BPIFA1, AGMAT, GK2, IGF2R, MPST, KLRC1, SHC1, CCN3, CDH1, PDE6B, MX1, UGCG, HK2, MDH2, C3, NAT1, PSMD11, S100A2, DNMT3L, CRLF2, SYTL1, ITPK1, AMY1A, EPPIN, OXTR, CEL, UTS2B, TYK2, OSMR, LPCAT2, APOH, PRKCQ, LCN12, IKBKB, GDF5, NPR3, PSAT1, ITGB2, SOCS3, DHODH, ADM, PNLIP, PIP4K2A, AK1, SSTR5, AGK, OXT, SMPD3, CGB2, NEDD4, PDE3B, PGM2, SEPHS2, POLE3, RLN2, POLR1B, NTF4, S1PR2, GRN, AANAT, HMGCS1, PLCG1, CYP2A7, SP1, KIR2DS4, ASMT, RARB, PTGER3, RNASEL, CD40LG, PAFAH1B1, GART, GSTA3, IL11RA, SSTR1, ALDOA, BPHL, UGT1A5, HSPA8, LEPR, FBP2, RNASE3, MIOX, HLA-B, VAV3, PDE6A, TGFBR3, AK7, TINAGL1, S100A7A, NPR2, ENPP7, NPFF, CD320, PLA2G12B, DEFA5, TMSB15A, NR2C2, PSMC3, NT5C1A, HRAS, BID, ESM1, ACKR4, ADH7, MAP3K8, POLR3F, GZMB, ACMSD, INSL5, CRH, FAM3C, EPOR, PDGFC, CXCL3, IL21R, NME3, IFNL1, ACO2, SFTPD, AMHR2, LGR4, CSPG5, AGPAT2, ADCY7, POLR2K, THRB, TXNDC12, AWAT2, SCLY, AMH, SYNJ2, CXCL1, AREG, TRMT11, GPX3, S100A1, LCMT1, GDF11, TACR1, SLPI, ACVR2B, CALCRL, PDE1C, C5AR2, AADAT, MAPK8, INPP5B, NPL, IL1RAP, ALDH1A1, B2M, FAH, CA1, UGT8, SEMA5B, IL20, GGT5, S100A16, SEMA3F, MMAB, INS, SOS1, FSHR, SERPIND1, ACKR2, ADAR, IL23A, PLA2G1B, UMODL1, SULT1A2, IL1RN, PGLYRP3, URAD, FAS, NFKBIB, PPBP, MX2, ACADSB, QRFP, HAGHL, JAG1, IL15RA, MC3R, TMSB10, CIITA, TAFA2, HSPA4, POLD2, PIP4K2C, DEFB105A, ACP6, PLPP1, MSR1, PSME2, PKLR, IL36R, NME6, ADCY1, HLA-DQA1, CCL20, SH3BP2, IL31, SEMA6B, VEGFD, TAP1, OGN, NRP2, LPGAT1, SPTLC1, PAK5, CAT, GPD1, SOD1, GDA, IL38, EBI3, LEFTY2, DUOX1, DEGS1, TANK, PNPLA4, NEO1, HLA-DRB4, CHAT, UGT2B10, CPT1C, SH2D1B, TNFRSF13C, AGTR1, DGAT1, CANX, CKMT1A, PSMD10, CHIT1, DEFB105B, BPIFB4, PNLIPRP1, HADH, NRG4, NUDT9, INHBB, IL24, OAS1, CCL23, TRPC4AP, RXRG, EDN3, LRSAM1, LALBA, TNFRSF12A, LAT, CR2, TPM2, GALE, CSF3, SEMA6A, PDE4D, MAPK3, NRAS, PI4KB, ACSS1, PIK3C2G, GAL, PSMD8, TGFB2, RNASE2, IPMK, IL12A, SGPL1, PDE1A, LCN9, CHDH, ADRB1, CST4, MAPT, HMGB1, TYMP, EPRS1, CDS2, PDGFRB, IFNA14, RIGI, RAET1G, CKM, MANF, ACVR2A, ENDOU, AZIN2, CYP3A4, GSTM3, DAO, TRAF3, PLCG2, BMP8A, IGL, FMO3, MIF, CHGB, SDC1, COLEC12, CYP4F3, SRC, ACADVL, ITGAV, GSTK1, IL17RD, ILK, GPX2, NOS3, CMTM8, TNC, CD1B, UCN3, JUN, S100A9, UNC93B1, TMSB15B, PPP3R2, PNPLA3, CCL21, NT5C3A, AGL, DEFB1, NMNAT1, FGF12, AMBN, PCYT2, MARS2, FLAD1, CYP2B6, PIP5K1C, IL2RA, G6PC2, UGT1A1, GNRH1, CMA1, GAD1, POLR2B, FADS2, TNFRSF10D, PFKFB4, TMSB4Y, KLRC3, SDC3, GYS2, NR0B1, CYP2D6, DUT, DHRS9, CD22, GSS, TOR2A, BPIFA2, GUK1, GGT6, IL36B, PROK1, TNFSF12, ACYP2, ENOPH1, COLEC10, LPL, PGF, ALAS2, ME3, PLXNB2, GHRL, TRHR, PLAUR, UGT1A6, PSMC1, IMPDH2, PIP5K1B, PLPP3, CCL26, LCK, DCD, CYB5R3, SPHK2, BPIFB3, CDIPT, NR4A2, KYNU, GRP, PTGES2, DEFB110, GSTM1, GHRH, VDR, PFKFB3, PYGB, CCL8, BTK, NME7, KIR2DL4, GLB1, LYZ, SEPHS1, TGFB1, CTSE, BMP4, RXRB, LIMS1, S100P, SAT2, DEFB107B, DDO, ENTPD8, FGF13, RELA, ACYP1, GPER1, IRF7, IL17A, RDH11, CA5A, GPT2, ASS1, JAK2, TPH2, CP, DDX17, KNG1, POLR2A, CBS, PIP5K1A, POLR2J2, S100A8, HIBCH, SDS, AMY2B, AGPS, NADSYN1, SST, GPHA2, CA14, UGT2A1, SGMS2, PTGFR, AOX1, PCYT1A, VIM, IFNA1, NUDT2, RFX5, DEFB119, FCGR2B, PLCB2, NTF3, FCER1G, SAA2, GCLC, UGT2B11, KIR3DL1, MTHFD1, PDE11A, GMPPA, HLA-C, SLC10A2, CASP3, UGDH, MGST3, MC1R, ACADS, ACAA1, PIK3C3, PIK3CA, TBK1, GPX5, POLR1E, RXFP3, GAD2, ACACA, PLA2G4E, ALAS1, POLR3GL, BPIFC, CSHL1, LECT2, TAFA5, NAT2, PRTN3, FOS, PEMT, GBE1, HDC, CHGA, KLRC4, TEC, NT5C2, DEFA1B, ALDOC, NEU3, FGF8, DHX58, NDRG1, NAA80, PDE9A, FGF5, POLA2, GRHPR, PCCB, TNFSF8, CD74, GMFB, UCKL1, HGD, AK4, PTPRC, IL12B, PAFAH2, ARSA, PMCH, IL27, CDA, BMP15, NPPB, GREM2, SAT1, LDHAL6A, EGF, ALAD, C8G, GIPR, MTHFD1L, CARD11, PAK3, ME2, GPR32, GNPNAT1, NOD2, ALOX5, FABP5, PAPSS2, LGR5, PIKFYVE, MTNR1B, GMPR, POLR3A, AKR1B1, BST1, AKR1A1, CANT1, NFKBIA, MDH1, CER1, IL17F, NOX1, CCL15, S100A11, INS-IGF2, PLA2G15, GDF1, LEAP2, GDF9, ALOX12B, ALDH18A1, AFMID, OPRM1, POLR2L, TRIM22, TCHHL1, CCL17, PSMD1, FGF6, CPOX, CGB3, ENPP3, CD3D, ALDH7A1, TPMT, MTMR6, PLD1, MMP9, TMSB4X, QPRT, B4GALT1, EREG, DLAT, TH, LCN2, EGFR, POLE4, ZC3HAV1, INPP5E, PROK2, MASP2, CMTM3, CHUK, NRG1, UROS, CPT1B, CTH, ACSM1, TNFSF18, ACP5, INPP4A, AK3, SULT1A1, NFATC3, PYY, PRODH, AR, PGM1, POLD4, CDC42, SEMA3A, ENTPD3, PRLH, IL32, CD79B, HCST, GH2, PTAFR, RDH8, ENTPD4, PLCB4, ALLC, POLR1D, DEFB118, HDAC1, RARG, APOBEC3F, MUC5AC, ROBO3, XCL2, FABP12, MTMR1, CKMT2, FLT3, CCL13, PSME3, PRPS1L1, ACY1, INPP4B, HBEGF, ENPP1, CD8A, CCR8, ADRB2, KLRD1, ABCC4, HPD, GLS, IFNA4, AKT1, NCOR2, HCCS, LIFR, ICAM2, B4GALT6, TAPBP, MAVS, AHCYL2, GPI, PPOX, ORM1, NRG2, GCGR, POLR3C, CGB8, OLR1, GGT1, IFNK, PSMD2, ALOX15B, FAM3B, IFIH1, SPINK5, GLUD1, RBP5, MAT2A, ANXA6, LYPLA2, GPR17, ACSL3, ESR1, KCNH2, CYLD, GALC, G6PC1, GUCY2D, IL20RB, KIR3DL2, TRIM5, NMNAT3, NOX4, ANOS1, FGF10, SGMS1, CCR10, CYP2C8, OASL
Column: DataSheet_2.xlsx-Table_S3-Table_S3_The_list_of_2715_immune-_and_metabolism_related_genes
Caption: HCC samples by further difference analysis, with 441 DEGs upregulation and 105 DEGs downregulation (**Supplementary Table S4**)  Click here for additional data file

Genes (541): PRIM2, LPCAT1, TGFB2, GHR, CKB, ACSM3, HDAC1, TNFSF4, NR4A2, G6PD, ALDH6A1, POLR1A, HAMP, LCN12, PLA2G6, ENTPD2, ATIC, GPX7, UXS1, INMT, HLA-G, ABAT, MTR, BRD8, PRKCA, HSP90AB1, SPHK1, POLR3C, CCL15, NFKBIE, SGMS2, ACVRL1, ACSL1, UGT1A6, AACS, NRG1, CD4, IL1R2, AMDHD2, AADAT, IL17D, IL34, S100A10, ITPA, EED, CCL28, DAXX, ABCC4, CYP26A1, DCK, VEGFD, C5AR2, ROBO3, CYP4F2, PLA2G1B, PIP5K1C, PRUNE1, PLCD3, GLUL, PIP4K2C, NME3, ESM1, P4HA2, FABP5, OSGIN1, CCN1, OXCT1, RXRB, S100A13, HRAS, NR6A1, PML, TYK2, DLL4, ULBP2, PSMD10, MIOX, MAPT, PLCE1, TK1, IKBKE, UROC1, CXCL17, ALDH2, PAPSS1, KLKB1, APOD, CXCL12, MMP9, PFKP, PCSK1, ALB, GMFB, VIPR1, NGFR, MAPK3, FTH1, DBH, MAP2K2, MBL2, CCL26, ENTPD6, HEXA, GBA1, IDO1, LIFR, SOCS3, GPD1L, AOC1, CYP4A22, POLA2, OXTR, NT5M, CRLF1, SAA1, CD3D, TYMS, ADA, IL4I1, SEMA6B, RABEP2, WNT5A, GUK1, LTBP2, PIK3R3, HLA-DOB, LANCL1, AKR1C1, ADAR, ANGPTL6, PDCD1, PGF, VIM, OXT, PDK1, PCK1, ORM1, ADSL, GAL3ST1, CHST11, GDF11, IMPDH1, CCL14, SORT1, CMTM3, GPD2, CYP1A2, METTL6, CSF2RA, FHIT, DEGS1, PLXNA2, ORM2, NAA80, GMPPA, LPCAT2, PFKFB4, AKR1C3, PAK4, POLA1, SEMA3G, ME1, PDIA2, PDGFD, POLR3G, SEMA3F, CCL23, UGT2B11, LYZ, RRM1, NUDT2, KITLG, TNFRSF10C, POLR2G, VEGFB, ACP6, PLCB1, OCRL, CCL8, ACADSB, PSMC4, HAO2, SCGB3A1, PTGDR2, DMBT1, LTB, CYP2C9, CYP2C19, IL1RAP, CCL13, MCHR1, HGF, PSME3, GMPS, PIK3C2B, POLR3K, ALDH3B1, PPAT, LCAT, BLVRA, PPARD, AMY2B, PTHLH, POLD3, CLEC4M, MIF, SPP1, PDGFRL, PYCR1, SAA2, NEU1, TXNRD1, NFATC4, CACYBP, PDE7A, POLR3A, SEMA6C, B4GALT6, PTDSS2, HSPA1L, DHODH, PSMD14, NME6, RRM2, SEMA5B, MBOAT7, STC2, SRM, CETP, CXCR3, SKIC2, PAFAH1B3, GRN, CIITA, CD1D, TGFB1, GNAI1, HEXB, CHKA, IL1RN, PLCG1, IL22RA1, TYMP, PLAU, CCL25, TAP1, PI4KB, FGF12, SMPD4, LCN2, ADH1A, CDK4, GMPPB, ITGAV, DNMT3A, CA4, GDF2, MICB, CYP2C8, AP3B1, RAC3, FCGR2B, CHGA, STC1, AZGP1, CHKB, ITPKA, UCKL1, HK1, APLN, CALR, GSTA4, ACSL4, S100A6, PPIA, NADSYN1, NME7, SEM1, MAVS, ADH1B, CYP3A4, SRC, NPR2, GLS2, MASP1, TAP2, GLS, PDE6D, PDE7B, KMO, GMDS, MICA, HSPA1A, SHC1, FLAD1, MMP12, PGC, TRAF3, VDR, DNMT3B, GSTZ1, ADH1C, GYS1, ESR1, IRF5, S100A11, ASS1, NENF, ME3, LPGAT1, PGS1, SMPD2, GBP2, CA12, PHPT1, GNPDA1, CTLA4, AGXT2, RARG, RBP2, DUT, EDNRA, ISG20L2, PIP5K1A, FPR1, CALCRL, MDK, GNPAT, DKK1, IL11RA, FBP1, MARCO, PLPP3, PLXND1, POLR2L, PTGES2, ADM2, AGER, LTB4R, DTYMK, IL17RB, CNDP1, IL32, TPM2, NAT2, POLR1C, ACSM5, PI3, BHMT, INPP5E, POLE2, SEMA4F, RFX5, BUD23, FCN2, JAG2, MTHFD1L, SYNJ2, ACSM1, GLA, GPX2, ALOX15B, PSMD4, AGPAT4, BIRC5, MANF, GSTO2, HSPA1B, ACYP1, IL27RA, CANT1, TNFSF9, INHA, NDRG1, APIP, ENTPD1, CYP1B1, AKR1B10, ACSL6, HSPA5, HSPA2, DGKQ, REG1A, BMP8B, NRAS, UCK2, RELB, DEFB132, PIP4K2B, INPPL1, AVPR1A, GPD1, FGFR3, CANX, THRA, FADS2, SEMA3B, TNFRSF25, ZYX, NR2C2, TDO2, ENPP2, NT5C, NCK2, AGPAT1, POLR3F, NOD1, PSMD2, ENOPH1, PGP, RBP7, IL2RG, ALDH3A1, NFYA, ASPA, LPA, THBS1, PAK1, COLEC10, UGT2B7, AKR1C2, MYDGF, PDGFRB, CXCL14, ACHE, PPARG, ADCY6, HSPA6, GNPDA2, ALDH18A1, PDGFA, ACADS, PTGES, LPCAT4, NNMT, AMPD3, CMTM4, PLCB3, CRIPTO, BMP4, ACACA, CBR3, DGKZ, SYTL1, S100A3, COLEC12, HSP90AA1, PLXNC1, PSPH, MTMR7, ROBO1, PYCR2, IL3RA, CAD, DGKD, PTK2, HLA-DMA, ADH4, IMPDH2, TNFRSF18, POLD1, PLA2G7, PDGFB, ASNS, FABP4, POLR2H, INS-IGF2, FMO1, PYCR3, CS, GBA3, POLR2K, PLPP1, TMSB10, CYB5R1, UCN, TRIM27, TFRC, CCN3, PRIM1, TNFRSF4, NT5C3A, TNFRSF21, FGFR4, DMGDH, PTH1R, NEU3, GPI, NME1, NR4A3, PLXNA1, DNMT1, S100P, SEMA7A, JAG1, HSPA4, HLA-F, TSLP, PYGB, FLT1, CKLF, PFKFB2, GHRHR, ADCY4, FOS, UGT2B10, S100A1, NMB, IRF3, GGCT, IKBKG, GYS2, NR4A1, PFAS, POLR2J, PFKM, MAT1A, NME2, CERK, ACSS1, ALDOA, PLXNA3, RFXANK, AIMP1, RDH16, SECTM1, HMBS, PKM, CA5B, PPOX, CCL20, CD320, LCMT1, PAEP, CYP2B6, ARG2, GSTM2, CASP3, LPL, MTMR2, CYP4A11
Column: DataSheet_2.xlsx-Table_S4-Table_S4_546_differentially_expression_genes_DEGs_identified_based_on_the_IMRGs
Caption: HCC samples by further difference analysis, with 441 DEGs upregulation and 105 DEGs downregulation (**Supplementary Table S4**)  Click here for additional data file

Genes (257): UROC1, ABAT, PIP5K1A, PYGB, GLA, VIPR1, SMPD2, GGCT, BRD8, ROBO3, UCN, SHC1, GSTZ1, S100A11, POLD1, ADM2, HSP90AB1, STC2, S100A6, ACSL6, MMP12, ISG20L2, RRM1, APIP, LCAT, PLCB3, CD320, PPARG, PLCB1, CDK4, BHMT, ESR1, PFKFB4, ADCY4, CCL14, NFKBIE, RFXANK, DNMT3B, CKLF, PRIM1, PIP4K2B, ALDH2, ACACA, DGKD, PAPSS1, LPCAT2, HMBS, TXNRD1, ME1, GYS1, G6PD, PI4KB, NOD1, CYP4A11, ENOPH1, MMP9, ASPA, GLS, KITLG, ZYX, LCMT1, CANT1, ASS1, IL1RN, MAPT, SPP1, UCK2, GYS2, CACYBP, PRIM2, PLCD3, POLR3C, GMPS, GMPPA, GMFB, TNFRSF21, ADH1C, LPCAT1, PTGES, PGF, PPIA, ALB, NME7, DNMT3A, APLN, ALDH6A1, MDK, SRC, ITGAV, INMT, AKR1C3, UGT1A6, S100P, GNPDA2, PAK1, CAD, NRAS, RDH16, ABCC4, AKR1B10, NME6, PTDSS2, BIRC5, FBP1, POLR1A, TGFB1, S100A10, IMPDH2, POLR3F, HSPA6, KLKB1, DAXX, POLR2G, NCK2, SRM, IMPDH1, HEXB, POLA2, AGPAT4, TMSB10, MAP2K2, NR6A1, DGKZ, RBP2, MTHFD1L, MAVS, PSMC4, POLR3K, DEGS1, NT5C, DTYMK, AMDHD2, POLR3G, MICB, CYP3A4, AP3B1, PSMD4, ATIC, ENTPD2, PLXNA3, LPCAT4, PIP5K1C, ACSL1, COLEC12, PLA2G7, S100A13, CYP4F2, PAK4, TNFSF4, TNFRSF4, GBA1, IKBKE, GRN, GPX7, NME1, ITPA, SPHK1, OXCT1, HSPA4, CANX, POLA1, IL17D, FTH1, ADSL, PTK2, SEMA4F, PSMD2, PFKP, PLCG1, GNPDA1, PSMD14, SEMA3F, POLR2L, ASNS, PAFAH1B3, ROBO1, TRIM27, TRAF3, UCKL1, PSPH, PPARD, NME2, AACS, GHR, ALDOA, CCL20, PLXNA1, POLE2, HRAS, ADH4, B4GALT6, ADAR, MASP1, CHST11, HDAC1, NADSYN1, INPPL1, NEU1, ADA, POLD3, PLXNA2, PCK1, FLAD1, ACYP1, AZGP1, RRM2, COLEC10, METTL6, LPA, HSP90AA1, GPD2, SORT1, IRF3, ADH1B, TFRC, MBOAT7, CYP2C9, DMGDH, POLR2K, POLR1C, PIP4K2C, ACADS, CHKA, PGS1, CHGA, SMPD4, PDE7A, PYCR2, PYCR1, ADH1A, PSME3, EED, PSMD10, MTMR2, POLR2H, MAPK3, UXS1, NDRG1, DNMT1, ENTPD6, GPD1L, TK1, FABP5, INS-IGF2, IL4I1, CYP2C8, PFAS, PPAT, SEMA5B, IRF5, POLR3A, MAT1A, IL27RA, OXTR, DCK, TYMS, NFYA
Column: DataSheet_2.xlsx-Table_S5-Table_S5_257_prognosis-related_genes_identified_from_differentially_expression_IMRGs
Caption: HCC samples by further difference analysis, with 441 DEGs upregulation and 105 DEGs downregulation (**Supplementary Table S4**)  Click here for additional data file

Paper: PMC9304746
